Paper: PMC8662825
Source: Rummagene, which extracts columns of genes from supplementary tables. Genes are given as human symbols even where the study used another organism, and not in the table's order.

Column: 12885_2021_9040_MOESM1_ESM.xls-Sheet1-AZGP1
Caption: cell line; SUM44-4HT, TAM 24 h sensitive invasive lobular breast cancer cell line (supplement **1**)  Additional file 1
Genes (344): ABAT, ABCA3, ACADM, ACOX2, ADAM10, ADAM9, ADCY1, ADCY3, ADD3, AKAP11, AKR1C1, AKR1C3, ALB, ALCAM, ALDH3B1, AMBP, ANXA3, AOPEP, AP1AR, APBB2, APOD, APOL6, ARFGEF1, ARHGAP12, ARHGAP26, ARHGEF3, ARID5B, ARMCX2, ARMCX3, ARMCX6, ASB13, ATP2C2, ATP6V0A4, ATP8A2, ATXN1, B3GALNT1, BAG1, BASP1, BBOX1, BMPR1B, BTBD3, CA2, CACNA1I, CALD1, CARD10, CD47, CDH3, CEBPD, CELSR2, CHST8, CISH, CITED1, CLDN3, CLGN, CLK1, CNN3, CNR1, COL3A1, COLEC12, COMMD8, CPB1, CPD, CREBZF, CRIP2, CTNND2, CTSA, CTSD, CTSO, CUL3, CXCR4, CYP1B1, CYTIP, DCAF10, DCK, DDC, DDX60, DGKZ, DGLUCY, DHRS2, DLG1, DNAJC15, DSG2, DSP, EEF1A2, EFHD1, EFR3A, EIF1AX, EIF2AK2, ELOVL2, EMP1, ENC1, ESR1, ESRRG, ETFB, FASN, FAT1, FBXL5, FGFR4, FGR, FN1, FOXI1, FRYL, GADD45G, GALNT6, GATA4, GJA1, GP2, GPC4, GPX2, GREB1, GSAP, GSTM4, GTF2E1, GULP1, H1-2, H2AC8, HGD, HMGCS1, HMGCS2, HS2ST1, HSD17B2, HSPA2, HSPA4L, ICE1, IFI27, IFI6, IFIH1, IFIT1, IFIT5, IFITM2, IFITM3, IFT38, IGF1R, IGFBP3, IGFBP5, IL17RB, IL6ST, INPP4B, INSIG2, IRF1, IRF9, ISG15, KCNMA1, KIAA0232, KIF15, KIF5C, KLF4, KMO, KRT13, KYNU, LAD1, LAMA4, LAMP2, LAP3, LAPTM4B, LGALS3BP, LGALS8, LRBA, LRIF1, LRP4, LRRC15, LTBP3, MAN1A1, MAP3K7, MAPKAPK2, MAPT, MED28, MET, MFAP3L, MGST3, MMP16, MRFAP1L1, MRPS30, MSN, MSX1, MUC1, MXI1, MYBL1, MYO1B, MYOF, NAA15, NAB1, NAMPT, NAT1, NCAPG, NCK2, NDST4, NEBL, NEDD9, NFE2L3, NFU1, NFYB, NHERF1, NIPBL, NIPSNAP2, NMI, NMU, NPY1R, NR2F1, NRCAM, NT5DC2, OAS1, OAS2, P2RY6, PALLD, PAPOLA, PDE10A, PDLIM3, PDLIM5, PDS5A, PEG10, PFN2, PHF14, PHTF2, PIK3R1, PKIG, PLAAT4, PLCB1, PLCB4, PLCE1, PLEKHA5, PLEKHB1, PLSCR1, PLXNA2, PMAIP1, PMP22, PMS1, PPAT, PRNP, PSCA, PSD3, PSMB8, PSMB9, PTGER4, PTGES, PTHLH, PTP4A1, PTPN11, PTPN12, PYGL, QPRT, RAB31, RAB38, RAI14, RAI2, RANBP2, RAPGEF2, RAPGEFL1, RBM47, RBMS1, RBPJ, RCN1, RET, RETREG1, RGS2, RGS3, RPS6KA2, S100A8, SATB2, SCARB2, SCCPDH, SCGB1D2, SCGB2A2, SCN1A, SCNN1A, SEC61A1, SECISBP2L, SEL1L3, SEMA3C, SERHL2, SERINC5, SERPINA1, SERPINA3, SERPINA5, SHANK2, SIGLEC15, SLBP, SLC16A2, SLC1A1, SLC26A2, SLC27A2, SLC30A9, SLC35A3, SLC39A6, SLC44A4, SLC5A3, SLCO2A1, SLTM, SMARCA5, SNRK, SOX9, SP3, SPINK4, SPRY4, SRPX, ST3GAL5, STARD8, STAT1, STC1, STC2, STEAP3, SYBU, SYNPO2L, SYT1, TACC1, TBC1D9, TCEAL9, TESMIN, TFF1, TFF2, TGFBR3, TIMP1, TM4SF1, TMEM123, TMEM33, TMEM45A, TMPRSS11E, TMPRSS3, TNFRSF10B, TNFSF10, TNIK, TPM1, TRAK2, TSPAN5, UBA6, UBE2K, UBE2L6, UBXN4, UGCG, UGDH, UPF3B, UXS1, VAV3, VPS13B, VTCN1, WAC, WDR45B, WNT4, ZBTB18, ZFP36L1, ZNF107, ZNF148, ZNF217, ZWILCH
